Paper: PMC7962940
Gene lists read by software from the paper's tables and supplementary files (Rummagene). Names were converted to human gene symbols, whatever the organism studied; row order is not kept.

Column: OR-28-615.nxml--Gene
Caption: related to EMT, cell migration, and invasion in breast cancer based on published literature (**Table 3**)  List of Selected Putative miR-548m Target Genes Related to Breast CancerPTENCALCRRRP1BDNASE1FCGR2ATFRCGADD45APPP1CBLATS2NUF2ATF1TGFBR1KIF2ATNKS2TNFRSF10BIGF1RGNB3KLF11MCM6RRAS2AHRSTAT1NCOA3MBL2CDK4TNFRSF10DZWINTFCGR2BTBPDIRAS3DPYD
Genes (9): SNAI1, ZEB1, ZEB2, CDH1, MMP9, SNAI2, AHR, VIM, GAPDH

Column: OR-28-615.nxml--Gene_Symbol
Genes (31): ATF1, DNASE1, FCGR2A, GADD45A, RRP1B, KLF11, IGF1R, NUF2, TNFRSF10D, AHR, FCGR2B, KIF2A, DPYD, NCOA3, RRAS2, MCM6, MBL2, CDK4, TFRC, TGFBR1, DIRAS3, TNKS2, CALCR, ZWINT, STAT1, GNB3, PTEN, PPP1CB, TBP, TNFRSF10B, LATS2
